Gene lists read by software from the paper's tables and supplementary files (Rummagene). Names were converted to human gene symbols, whatever the organism studied; row order is not kept.

Genes (5): CD36, FFAR2, GPR31, HCAR2, TLR2
Column: fimmu-10-01891.nxml--Receptors
Caption: nitric oxide synthase (iNOS) in monocyte-derived DCs through Toll-like receptor 2 (TLR2) signaling (68) (**Table 2**)  The effect of intestinal microenvironmental conditioning factors on DCs and their related populations(Phagocytosis)TLR2GPR109AGPR43GPR31FrizzeldGalectin-3-Dectin-1-FcγRIIB -complexCD36IFNAR1/IFNAR2

Paper: PMC6700333
